Paper: PMC8433397
Gene lists read by software from the paper's tables and supplementary files (Rummagene). Names were converted to human gene symbols, whatever the organism studied; row order is not kept.

Column: 41467_2021_25700_MOESM3_ESM.xlsx-Supplementary_Table_1-Supplementary_Data_1_CRISPR_Cas9-mediated_genetic_screen_results_in_MCF7_and_MDA-MB-231_breast_cancer_cells
Caption: efficacy of CDK4/6i in breast cancer, we performed CRISPR/Cas9-mediated genetic screen in MCF7 and MDA-MB-23**1**  Supplementary Data 1
Genes (782): ACTB, ACTG1, ACTN1, ACTR2, ACTR3, ACVR1, ACVR2A, ADAM15, ADAM17, ADAMTS1, ADRM1, AHCY, AHR, AKT1, AKT2, AKT3, ALDOA, ANAPC1, ANAPC11, ANAPC13, ANAPC2, ANAPC5, ANKRD24, ANXA8, AP2M1, AP2S1, APC, APH1A, API5, AQR, ARCN1, ARF1, ARHGEF7, ARID1A, ARID1B, ARID4A, ARIH2, ARMC8, ARNT, ARPC2, ARPC4, ATF7IP, ATM, ATP2B1, ATP5F1A, ATP5F1D, ATP6AP2, ATP6V1D, ATR, AUP1, AXIN1, AXIN2, AXL, BAD, BAIAP2, BARD1, BAZ1A, BAZ2A, BBC3, BCL9L, BIRC2, BIRC5, BMP10, BMP2, BMP7, BRAF, BRCA2, BRD2, BRK1, BRPF1, BUB1, BUB3, C3, CAMK2N1, CAMK2N2, CAND1, CAPZB, CARM1, CASP3, CAV3, CCNA1, CCNA2, CCNB1, CCND1, CCND3, CCNE1, CCNQ, CCS, CCT4, CCT6A, CCT7, CD2AP, CD34, CD46, CDC16, CDC27, CDC40, CDC42, CDC45, CDC6, CDC7, CDK1, CDK2, CDK4, CDK5RAP1, CDK6, CDK7, CDKN1A, CDKN1B, CDKN1C, CDKN2A, CDKN2B, CDKN2D, CDT1, CEBPA, CFL1, CHCHD1, CHEK1, CHTF18, CHTF8, CHUK, CITED2, CKAP5, CKS1B, CLNS1A, CLSPN, CLTC, CMIP, CNOT11, CNOT4, COG3, COL1A1, COMTD1, COP1, COPS5, COPS7A, COX15, COX20, CREB1, CREBBP, CS, CSNK2A2, CSNK2B, CSTF3, CTCF, CTDSP1, CTNNB1, CTXN1, CUL1, CUL2, CUL3, CX3CL1, CYB5R4, CYCS, CYFIP1, CYGB, CYLD, CYRIB, DAB2, DAD1, DCAF15, DCTN5, DDI2, DDX18, DDX5, DDX50, DHFR, DHX15, DIDO1, DLGAP5, DNA2, DNAJC11, DNAJC24, DNAJC3, DNMT1, DNMT3A, DNTTIP1, DOLK, DOT1L, DPH1, DPH2, DPH5, DPH6, DPP9, DPY30, DSCC1, DTYMK, DUSP6, DUT, DYNC1H1, DYRK1A, E2F3, EBI3, ECT2, EED, EFNA1, EGFR, EGLN1, EGLN2, EIF1AX, EIF2S1, EIF2S2, EIF2S3, EIF3G, EIF3H, EIF4E, EIF4G1, ELAVL1, ELL, ELOF1, ENO1, EP300, EPB41L5, ERCC3, ERG, ESPL1, ETV1, ETV4, ETV5, EWSR1, EXOSC8, EZH2, FAM25C, FAM25G, FARSA, FAU, FBL, FBXO11, FBXO5, FBXW11, FBXW7, FDXR, FGFR1, FGFR2, FGFR3, FGFR4, FHL2, FKBP1A, FLCN, FMC1-LUC7L2, FNDC1, FOXI3, FOXM1, FOXO1, FOXO3, FOXO4, FOXP3, FRS2, FRS3, FUCA2, FURIN, FZR1, G3BP1, G6PD, GADD45A, GADD45B, GADD45G, GAPDH, GART, GATA6, GDF2, GDF5, GDF6, GDF7, GEMIN4, GGNBP2, GINS1, GINS2, GIPC1, GLIPR2, GMPS, GNL3, GNL3L, GOLGA2, GORASP1, GORASP2, GRB2, GRHL2, GSDMD, GSE1, GSK3B, GTF3C5, H1-8, H2AZ1, H3-3A, H3C13, H3C14, H3C15, H4C14, H4C15, HAS2, HEY1, HEY2, HEYL, HIF1A, HIPK2, HIRA, HIVEP1, HMGB1, HMGCS1, HNRNPC, HNRNPU, HSD11B1L, HSP90B1, HSPA5, HSPA8, HSPA9, HSPD1, HSPE1, HUS1, HUS1B, HUWE1, ICAM1, IGF1R, ILF2, ILF3, IMP3, IMP4, IMPDH2, INCA1, ING2, INSR, INTS12, INTS15, INTS7, IPO8, IQCK, IRF2BPL, ITGA8, ITGAV, JAGN1, KCTD5, KDM1B, KDM6A, KIF4A, KLF6, KMT2C, KMT2D, KPNB1, KRT14, KRT5, LARP1, LAS1L, LATS1, LATS2, LCMT1, LEP, LGALS9, LIG1, LIN37, LMNB1, LMO7, LPA, LPAR2, LRG1, LSM2, LUC7L3, LUM, MAD2L1, MAD2L2, MAEA, MAGEA10, MAP2K1, MAP2K2, MAP2K3, MAP2K7, MAP3K3, MAP3K4, MAP3K7, MAP3K9, MAPK1, MAPK14, MAPK3, MAPKAP1, MARK2, MAT2A, MBD1, MBD3, MBD3L1, MBD3L2, MBD3L3, MBD3L4, MBD3L5, MCM3, MCM7, MDM2, MECP2, MEN1, METAP2, MGA, MIDEAS, MIS18A, MNT, MORC2, MORF4L1, MORF4L2, MPHOSPH8, MPND, MRGBP, MRTO4, MSX2, MTF1, MTOR, MYBBP1A, MYC, MYCN, MYD88, MYH9, MYO1F, N4BP1, NAA15, NAA38, NAE1, NCKAP1, NCLN, NCOA6, NCSTN, NDC80, NDUFA11, NF2, NFKB1, NFKBIA, NGLY1, NHP2, NIP7, NIPBL, NKX2-5, NLK, NOP16, NOP2, NOP56, NOTCH1, NPNT, NSMCE2, NUDT21, NUP98, OLA1, OPRK1, ORC3, ORC6, OSTC, OVOL2, PA2G4, PAFAH1B1, PAICS, PAK2, PARD3, PARD6A, PATZ1, PAWR, PCNA, PCNX1, PCYT2, PDCD10, PDCD5, PDCL, PDE12, PDS5B, PELO, PELP1, PERP, PES1, PEX5, PFN1, PGK1, PHB1, PHF5A, PHF8, PHLDA1, PIK3CA, PIK3R1, PIKFYVE, PLCG1, PLK1, PLK4, POLA1, POLA2, POLD2, POLD3, POLE3, POLR1C, POLR1D, POLR1H, POLR2A, POP7, PPM1A, PPM1B, PPM1G, PPP1R8, PPP2CA, PPP2R1A, PPP2R2A, PPP6C, PPP6R3, PPRC1, PRDM14, PRDX2, PREP, PRIM1, PRIM2, PRKDC, PRKRIP1, PRMT1, PRMT5, PRPF38A, PRPF8, PRR22, PSENEN, PSIP1, PSMB5, PSMC6, PSMD12, PSMD3, PSME4, PSMG1, PSPC1, PTBP1, PTEN, PTGS2, PTPN1, PTPN11, QKI, RAB1A, RAB5IF, RAC1, RACGAP1, RAD1, RAD17, RAD51, RAD9A, RAD9B, RAF1, RALGAPB, RAPH1, RASA2, RB1, RBBP4, RBL2, RBM15, RBP4, RBX1, RCL1, RCOR1, REXO2, RFC2, RFC3, RFX2, RHOA, RIC8A, RLF, RNF111, RNF31, RNF7, ROCK2, ROMO1, RPA2, RPA3, RPA4, RPL10, RPL18, RPL27, RPLP0, RPS18, RPS19, RPS20, RPS6, RPS6KA3, RPTOR, RRM1, RRM2, RRM2B, RTEL1, RTN4, RUNX1, S1PR2, SAE1, SAFB, SASH1, SDCBP, SDHA, SDHB, SDHC, SDHD, SEC63, SENP8, SERPINB7, SERPINF2, SETDB1, SFPQ, SIN3A, SINHCAF, SIRT1, SKP1, SKP2, SLBP, SLC25A11, SLC2A1, SLC30A1, SLC33A1, SLC35B2, SLC39A1, SMAD2, SMAD3, SMAD4, SMAD7, SMARCA5, SMC1A, SMC2, SMC4, SMC5, SMCHD1, SMG1, SMURF2, SNAI1, SNAI2, SNAI3, SNRPB, SNRPD1, SNRPD3, SNRPF, SNRPG, SOCS3, SOS1, SP1, SPCS1, SPI1, SRC, SRF, SRSF1, SRSF10, SRSF2, SRSF7, SSRP1, SSX2IP, STAG2, STEAP3, STK11, STK40, STRA8, STT3A, STXBP2, SUZ12, SYNJ2, TAF1C, TAF6, TBL1XR1, TCF7L1, TCF7L2, TCP1, TEDC1, TEK, TENT4B, TERF2, TFG, TFRC, TGFB1, TGFB2, TGFB3, TGFBR1, TGFBR2, TGFBR3, TGFBR3L, TGIF1, THOC6, TIMELESS, TIMM13, TIPARP, TIPIN, TM2D1, TM2D2, TM2D3, TMEM100, TMEM127, TMEM242, TMEM39A, TNFAIP3, TOP1, TOP2A, TP63, TP73, TPI1, TRAF2, TRAF3, TRAF6, TRIM28, TSC2, TSLIG1, TTC14, TUBB, TUBGCP3, TUFM, TWIST1, TXNDC17, TYW2, U2AF1, UBA1, UBA2, UBA3, UBA6, UBAP2L, UBE2D3, UBE2E2, UBE2F, UBE2H, UBE2L3, UBE2N, UBE2Q1, UBE2R2, UBR2, UBR3, UBR5, UPF1, UQCRC1, UQCRQ, USP10, USP15, USP17L1, USP17L10, USP17L11, USP17L12, USP17L13, USP17L15, USP17L17, USP17L18, USP17L19, USP17L2, USP17L20, USP17L21, USP17L22, USP17L24, USP17L25, USP17L26, USP17L27, USP17L28, USP17L29, USP17L30, USP17L4, USP17L5, USP17L7, USP37, USP7, UTP20, UXT, VAV1, VCL, VEGFA, VHL, VPS11, VPS28, VPS33A, VPS52, VTA1, WASF2, WASL, WDR4, WDR74, WDR77, WDR83, WEE1, WEE2, WNT11, WNT16, WNT2, WWP1, WWTR1, XDH, XPO7, XRCC5, XRCC6, YAP1, YKT6, YY1, ZC3H12A, ZC3HC1, ZCCHC4, ZCCHC8, ZCRB1, ZDHHC5, ZFYVE9, ZNF414, ZNF653, ZNF830

Column: 41467_2021_25700_MOESM6_ESM.xlsx-Fig_1-Unnamed_1
Genes (23): AKT2, BRAF, CCNA2, CCNB1, CCND1, CCND3, CCNE1, CDC6, CDH1, CDK2, CDK4, CDK6, DHFR, E2F1, PCNA, PTEN, RB1, SKP2, SP1, TK1, TP73, WEE1, XPO7

Column: 41467_2021_25700_MOESM6_ESM.xlsx-Sup_Fig_2-Unnamed_7
Genes (6): CCNA2, CCNB1, CCND1, CCNE1, CDK4, CDK6

Column: 41467_2021_25700_MOESM6_ESM.xlsx-Sup_Fig_5-Unnamed_1
Genes (13): CCNA2, CCNB1, CCND1, CCNE1, CDC6, CDK4, CDK6, DHFR, E2F1, PCNA, SP1, TK1, TP73

Column: 41467_2021_25700_MOESM4_ESM.xlsx-Sheet1-Unnamed_2
Caption: interacting with RB1 in the context of CDK4/6i treatment (Supplementary Fig. 3a, Supplementary Data **2**)  Supplementary Data 2
Genes (552): AAR2, ABCD3, ABCF1, ABCF2, ACLY, ACTA1, ACTB, ACTR1A, AGK, AHNAK, AIFM1, AIMP1, ALB, ALYREF, ANAPC5, ANXA2, ARCN1, ASPH, ATAD3A, ATP1A1, ATP2A2, ATP5F1A, ATP5F1B, ATP5F1C, BAG2, BAG6, BCAS2, BSG, BUB3, BYSL, C1QBP, CAD, CAPRIN1, CARS1, CBR1, CBR3, CBX3, CCDC47, CCDC8, CCNA2, CCNB1, CCT2, CCT3, CCT4, CCT8, CDC20, CDC5L, CDC73, CDK1, CDK2, CDK4, CDKN2A, CEP170, CFL1, CHCHD3, CHD4, CHLSN, CKAP4, CKAP5, CLTC, CMAS, CNP, COPA, COPB1, COPB2, CREBBP, CSDE1, CSNK1E, CSNK2A1, CTBP1, CTBP2, CTPS1, CUL1, DARS1, DCAF11, DCAF7, DDB1, DDX1, DDX17, DDX18, DDX21, DDX24, DDX3X, DDX41, DDX47, DDX49, DDX5, DDX50, DDX54, DDX56, DHX15, DHX30, DHX37, DHX9, DIMT1, DIS3, DLAT, DLEC1, DNAJA1, DNAJA2, DNAJB11, DNAJC7, DPM1, DRG1, DSG1, DYNC1H1, E2F3, E2F4, E2F5, EBNA1BP2, EEF1A1, EEF1A2, EEF1B2, EEF1D, EEF1E1, EEF1G, EEF2, EFTUD2, EIF2S1, EIF2S2, EIF2S3, EIF3B, EIF3E, EIF3H, EIF4A1, EIF4G1, EIF5A, EMD, ENO1, EP300, EPRS1, ERLIN1, EXD2, EXOSC10, FAF2, FAR1, FARSA, FASN, FLII, FLNA, FOXK1, FOXK2, FUS, FXR1, G3BP1, G3BP2, GAPDH, GARS1, GART, GATAD2A, GATAD2B, GCN1, GEMIN4, GLRX3, GMPS, GNAS, GNL3, GRB2, GRWD1, GSE1, GSTA4, GSTM2, GSTM3, GSTM4, GSTP1, GTF2I, GTF3C1, GTF3C3, GTF3C5, GTPBP1, GTPBP4, GTSE1, H1-10, H1-2, H2AJ, H2BC12, H3C10, H4C12, HACD3, HACL2, HADHA, HADHB, HAT1, HCFC1, HDAC1, HDAC2, HDLBP, HEATR3, HLA-B, HMG20A, HNRNPA0, HNRNPA1, HNRNPA2B1, HNRNPA3, HNRNPAB, HNRNPC, HNRNPD, HNRNPF, HNRNPH1, HNRNPK, HNRNPL, HNRNPM, HNRNPR, HNRNPU, HP1BP3, HRNR, HSD17B10, HSP90AA1, HSP90AB1, HSPA1A, HSPA4, HSPA4L, HSPA5, HSPA6, HSPA8, HSPA9, HSPB1, HSPD1, HSPH1, HUWE1, IARS1, IGF2BP1, IGF2BP3, ILF2, ILF3, IMMT, IMPDH2, INTS2, IPO4, IRS4, KARS1, KDM1A, KHDRBS1, KHSRP, KIF2A, KIFC1, KPNA1, KPNA2, KPNA3, KPNA4, KPNB1, KTN1, LANCL1, LARP1, LARP4, LARS1, LBR, LDHB, LGALS7B, LMNA, LMNB1, LOC102724159, LRPPRC, LRRC47, LRRC59, LTV1, MAGED1, MAGED2, MAP4, MAP7D1, MAPK1, MARS1, MAST4, MATR3, MBD3, MCM3, MCM7, METTL26, MOGS, MORF4L2, MRPL11, MRPS22, MTA1, MTA2, MTDH, MTHFD1, MTREX, MYBBP1A, MYH1, MYH6, MYH9, NACA, NAP1L1, NAP1L4, NAT10, NFXL1, NME2, NONO, NOP2, NOP56, NOP58, NPM1, NSA2, NSUN2, NTPCR, NUCLEOLIN, NUP133, NUP93, OBSL1, PABPC1, PABPC4, PABPN1, PAICS, PARP1, PCBP1, PCBP2, PCMT1, PCNA, PELO, PES1, PGAM5, PHB1, PHB2, PHGDH, PKM, PLEC, PNO1, POLR2B, POP1, PPAN, PPIA, PPM1G, PPP1CC, PPP2CB, PPP2R1A, PPP2R2A, PPP6R3, PRDX1, PRDX2, PRDX5, PRDX6, PRKDC, PRMT5, PRPF19, PRPF8, PSMA1, PSMA2, PSMA3, PSMA4, PSMA5, PSMA6, PSMA7, PSMB1, PSMB2, PSMB3, PSMB4, PSMB5, PSMB6, PSMB7, PSMC1, PSMC2, PSMC3, PSMC4, PSMC5, PSMC6, PSMD1, PSMD11, PSMD12, PSMD13, PSMD14, PSMD2, PSMD3, PSMD4, PSMD6, PSMD7, PSME3, PTBP1, PTPN1, PUF60, PURA, PURB, PYM1, QARS1, RAB5C, RACK1, RAN, RARS1, RB1, RBBP4, RBBP7, RBM14, RBM34, RBM39, RBM4, RBMX, RCC2, RCN2, RCOR1, RCOR3, RFC1, RFC3, RFC4, RHOT1, RIOK2, RMDN3, RNF40, RPL10, RPL10A, RPL11, RPL12, RPL13, RPL13A, RPL14, RPL15, RPL17, RPL18, RPL18A, RPL19, RPL21, RPL22, RPL23A, RPL24, RPL26, RPL27, RPL27A, RPL28, RPL29, RPL3, RPL31, RPL32, RPL35, RPL4, RPL5, RPL6, RPL7, RPL7A, RPL7L1, RPL8, RPLP0, RPLP1, RPLP2, RPN1, RPN2, RPS10, RPS11, RPS13, RPS14, RPS15, RPS16, RPS17, RPS18, RPS19, RPS2, RPS23, RPS24, RPS25, RPS26, RPS3, RPS3A, RPS4X, RPS5, RPS6, RPS7, RPS8, RPS9, RPSA, RRBP1, RRP1, RRP1B, RSL1D1, RTCB, RUVBL1, RUVBL2, S100A6, SEC61A1, SERBP1, SERPINH1, SF3B1, SF3B2, SF3B3, SFPQ, SIN3A, SKP1, SLC16A1, SLC1A5, SLC25A13, SLC25A22, SLC25A3, SLC25A5, SLC25A6, SLC27A4, SLC3A2, SMC1A, SMC2, SNRNP200, SNRPA1, SNW1, SRP14, SRP68, SRP72, SRPK1, SRPRA, SRPRB, SRRM2, SRSF3, SRSF6, SRSF7, SSR4, STAU1, STRAP, SURF6, SYNCRIP, SYTL4, TARDBP, TBC1D15, TCERG1, TCP1, TFDP1, TIMM50, TMEM33, TMPO, TOP1, TP53, TPR, TRIM28, TRMT1L, TRMT2A, TRMT6, TSPYL1, TUBA1B, TUBA8, TUBB, TUBB2B, TUBB4A, TUBB4B, TUBB6, TUFM, TXN, U2AF2, UBA1, UBB, UBR5, UBXN1, USP39, USP7, VCP, VIM, VPS35, XRCC5, XRCC6, XRN2, YBX1, YBX3, YME1L1, YTHDF2, YWHAG, YWHAQ, YWHAZ, ZC3H15, ZC3HAV1, ZFR, ZNF326
